Paper: PMC6075671
Source: Rummagene, which extracts columns of genes from supplementary tables. Genes are given as human symbols even where the study used another organism, and not in the table's order.

Column: NIHMS962493-supplement-Supplementary_Table_7.xlsx-Table_S7-Gene
Genes (1433): ADCY2, SLFN12, CDK14, LYRM2, DPH1, TXNRD1, ERCC6L2, SCG2, CDK15, NFE2L1, KCNK1, MRPL30, AHNAK2, ZFP90, SLC25A22, MICA, PHF21B, SSH2, ZNF763, GNAS, CMIP, SCML2, MAST4, HRH1, AMER2, XRN2, PDE4B, EIF4E3, FBXO44, ZNF445, SLC25A32, CBS, KANK1, SLC1A4, PPP1R18, TBC1D17, SMARCD3, TENM3, DNER, LPGAT1, STK24, TMEM91, RAB13, ELP5, BACE1, CDC42EP4, PHACTR3, MSC, HLCS, ARNT2, NXT2, CX3CR1, ARPC1A, ZBTB18, PLTP, DCUN1D4, RBFOX1, PROX1, KIAA0930, SATB1, PNKD, FRYL, ZNF709, HSPA12A, RIMS1, MGME1, KCTD16, STK11IP, ZNF638, CARMIL1, ACACA, CDH11, HSPB1, NTNG1, CLDND1, UACA, ARHGAP5, LMNA, RGS10, NREP, BRINP3, ZSCAN31, SIRT3, FGF11, HOPX, SLC12A6, ATP2C1, GNAL, SOCS2, TPM1, MAP2K4, DNASE1L1, HSPE1, TFAP2A, ITPK1, FAM13C, ADORA1, CLCN3, HDAC9, AIF1, DIDO1, TCEAL1, NLGN4X, SIN3A, GRIA4, PDIK1L, ARHGEF1, CGGBP1, FANCC, SPRED2, AGPAT1, SF1, CPLX2, ZNF568, PFKP, WARS1, DPYSL3, PFKFB3, SEC23B, COQ8B, SPHK2, TMEM108, TXNL1, CTDNEP1, EIF4G1, NHLH2, FGFBP3, SNAP91, SLC25A25, CAPN2, NBR1, PAFAH1B3, ANAPC13, ZNF248, MORF4L2, ARHGEF2, CMTM3, MXI1, MPDZ, NCOA7, NOL4L, DGKZ, NT5DC2, C20orf96, SHTN1, BCAR1, ZNF644, RARA, CD63, RNF38, SHC1, SMAD3, ALG9, DMXL1, MAGED2, BTBD10, PREX1, DPP10, LRBA, TXNDC12, THAP4, PLEKHG1, HIF3A, CBLN2, FAM184A, ATM, GTF2H4, TCF4, ERI2, MTA2, CRB1, RPL3, DPY19L3, DIPK1A, INAFM1, SYT17, ARID4A, CPEB3, GGA1, ACSL1, BACH1, RUBCN, ISLR2, TSEN34, LIMS1, PAK6, BLOC1S2, IFIT3, LDLR, ITGB1, CD59, MTFP1, RBP1, CDK5R1, ECE1, LIMA1, RNF138, CDK4, CHD2, NFKBIL1, PTPRR, TSGA10, PDSS1, HNRNPH1, HMGB2, TCF12, ZNF821, PRKD2, ELOC, APC, INPP5B, C9orf72, KATNAL2, NDST3, DDAH1, ELAPOR2, MGAT1, DPYSL2, DNAJB1, DCAKD, MORC4, MLF2, NRP1, ZNF512, AGPS, KRTCAP2, ATP2B2, BNIP3L, TACC2, NEURL4, RGS5, MAP3K13, CEP63, SNRPN, TNFAIP8, STARD10, SPATS2L, PIK3C2A, GFRA1, HTR3B, PRKG1, CDK2AP1, PAK3, HSPBP1, AADAT, PLCH1, HEATR5A, RPS6KA3, CSPG5, TTC7A, PHLDB2, APBA2, DNAJC27, CLASP1, LSM5, RAP1GAP, SRCIN1, FADS2, GNAI2, SHC4, CEPT1, TJP2, JARID2, PTPDC1, SLC1A2, PACSIN1, OTX2, SMARCAL1, SPHK1, PTK2, DUSP15, RTN4, TPM4, C2CD5, TBL1XR1, BCAR3, MAPRE2, SLC25A5, URGCP, ZNF587B, CCDC59, LIN54, CLASRP, SYT3, KANK2, BRD3, PTCHD4, TUBB3, SOX5, SMARCA2, STRN4, STIL, PTGS1, WDR83, FAM120AOS, NR1H3, DDAH2, RNF6, DNAJB5, AMER3, SHISA5, GAPDH, FOXP2, TUBA1C, TAFA1, TMEM254, GPM6B, GABRB2, GRM8, ZNF83, EVA1A, BCL2L13, CCDC102B, CCNG2, CLU, MFAP2, ELOVL1, MATK, LMO1, DRC4, CDC25B, ERC1, SEPTIN9, DOC2A, MAGI2, RGS4, KIF26B, ARL4C, NBEA, ZC4H2, ZNF43, LUC7L, PDIA6, ZNF331, CBX5, RCC2, ASNS, UBR4, CAMTA2, ANKS1B, GRIA1, SLC8A3, ZNF608, LYST, TMSB15B, BID, HSP90AA1, TMCC2, KLHL41, IQCJ-SCHIP1, PLEKHG5, GUCD1, TNIP1, RHOC, ANK2, NUP93, DBI, WBP1L, ZEB1, DAB1, FGF13, IFI16, ZFAND5, GLT8D2, MANSC1, PRXL2B, NRXN1, RERE, DYNLRB1, EIF5A, SPTBN4, PRKACB, CAPRIN1, ZYX, TRPM3, SH2B1, PIP5K1B, DMD, RRAS2, SMAP2, MYH9, L1CAM, DBNDD1, EPB41, KLHL13, RBBP7, PMEPA1, LIMK2, DOCK4, DOCK9, PLXNA4, KLF10, ATF7, PISD, MIB2, ELAVL4, GPM6A, FAM111A, MAGI1, ZNF587, UBE2E1, WEE1, ATP8A2, NUDT6, FOXP1, PAX6, MACF1, MPP4, CNTFR, FKBP8, ETFB, ROBO3, BDNF, GALNT11, ANXA2, SLC43A2, THAP7, CLASP2, PDZRN3, CCSER2, PAGR1, PHF12, PNCK, PIK3R3, ELOVL5, CSTF1, HIP1R, DYNC1I2, TIMP2, KIF6, TRIOBP, UGP2, HLA-B, MCF2L, ENSA, EIF4G2, PATJ, SLITRK3, SS18, C8orf82, MDK, CFLAR, ZBTB10, AK3, MRPS16, FRMD4B, ACBD5, ASPH, TTLL4, SRPK2, ZNF765, MRPL18, TNRC18, ZFR, FAM13A, LDHA, POLR2I, HNRNPK, ECPAS, PHACTR1, RIT1, CYB561A3, NR3C1, DDX3Y, SYT5, C1orf122, TBC1D1, SPECC1, TIMM9, PIK3R2, ZBED1, GPX4, CARD8, ETV4, DENND2B, KEAP1, ARAP1, UBTF, FLT3LG, WNT5A, SETBP1, CHLSN, MYO1C, PDE4DIP, CDC73, ADGRF5, ATOSB, ORMDL1, TP53, LDB1, WRAP53, PTBP2, TRIM46, GTPBP2, LMBRD1, CHM, MFSD11, PRDM2, RABGAP1, AP2M1, KIF1B, NTM, FRY, EFCAB14, DIXDC1, LHPP, DYNLL1, GET1, RNF182, TCAF1, CNTN4, STK32C, RASGRP2, PLEKHO1, IGF2BP2, TANK, SPRY1, GON4L, SPACA9, SNCAIP, TTC39B, TRIM16, ENC1, DZIP3, ERCC1, TFDP2, NR2F2, ZNF23, CUTA, NAGK, DNMT3A, BNC2, GLB1, CITED1, TCP11L1, SYCP2L, CCNDBP1, SALL2, CYP51A1, CCNA1, AGO3, SRSF2, SFXN5, POU2F1, MLST8, FNDC3B, WLS, CHD4, IGF2BP3, HSP90AB1, ACOX3, DCTN1, TMEM170A, IGFBP3, MCFD2, RALYL, NDUFC1, CELF3, EXOC4, PAICS, RORA, ALDOA, FBF1, PTPA, WSCD2, ACAT2, MSRA, BRD2, FILIP1, POLR1D, NHSL1, SUN2, ZDHHC9, ETV5, WIPF1, EDNRB, DACT1, B4GALNT1, ABL2, EPB41L2, NFIX, BEX3, ZIC4, PECR, PFKFB2, CFAP44, SYBU, NHERF2, NFIC, RBM6, ANK3, TBR1, PMP22, DCAF11, ARPP21, TSC22D1, RUSC2, ZNF48, AGBL4, MGA, ARAP2, CAPZB, NDRG2, MED14, HDAC6, PRUNE2, TRERF1, ZNF721, RAD54B, RNFT2, DAGLB, SINHCAF, MRAS, CLDN11, KIRREL3, ETS1, LRRFIP1, DNAAF9, G3BP2, MTIF3, EDEM2, SMAD4, TAGLN3, ARHGEF7, CYP4V2, CARHSP1, GPD2, LOX, ING3, HDGF, FBXO5, NET1, GTPBP3, ENTPD4, TRAK1, ABAT, MIDEAS, NDUFS3, DNAJC7, NDUFB2, GSTA4, PNKP, PCYT1B, TMEM232, SPAG9, ANKRD6, ITGB1BP1, SPAG7, GRIP1, ATRAID, SLC11A2, GAB1, RNF144A, TSPAN4, GUCY1A1, DNMBP, PRKCZ, ZBED8L, EFNA3, ZKSCAN5, PGAP2, IDI1, SYPL1, AFF1, EZR, NELL2, MAPK10, LCOR, CDKN2A, RIN1, MKNK1, ARHGAP21, BCL2L1, UBA1, DMAC2, RGS12, PPP1R13L, KLF8, STOML1, DAAM2, INPP4B, WTAP, DNAAF1, ELMO1, ZNF329, MYO19, PPFIBP2, GPR161, TUT4, PLEKHA5, RALGDS, PPP2R5C, DKK3, MDM2, APOL2, GANC, COPS7B, ETV1, PSMC5, CKAP2, HCFC1R1, TOP6BL, GLRB, KANSL1, PLS3, ZNF532, RCAN2, LPXN, PNPLA6, ANKRD28, NUDT5, HOMER3, ROBO1, CCDC142, STAG2, RAB2B, EEF1G, AKAP12, NKTR, CPED1, NCALD, GASK1B, BCL7C, RAD21, DBN1, RBBP8, RABGEF1, KMT5B, AMPD2, HSPD1, DIO2, CDKN1A, G6PD, ANKRD17, DACH2, PPFIA2, ZFYVE19, NDUFA13, SRSF11, CTBP2, MLC1, PHACTR2, CDIP1, TP53BP2, TAFA2, NNT, MYCN, TMBIM6, RXYLT1, NTRK2, REST, SORBS2, ZMYM3, EEIG1, PNPLA3, TXNL4A, WDR37, FABP6, MME, ZBTB4, SEMA3B, FBXO2, COG8, RGS7BP, CNOT7, TAF9, ZC3H6, GALK2, DHX30, GOLM1, C12orf76, LARP1, GAS2L3, SATB2, MSL3, FRMD4A, RUSC1, MAP2, STARD13, TMEM200A, UBXN2A, RASA3, SYNPR, DLGAP4, SBNO2, IKZF2, ZNF385A, PREPL, NTRK3, MIER1, C4orf33, SCN4B, KLF7, NAV1, DNAJC14, CC2D2A, CFAP68, TRMT10A, GRSF1, ISLR, NME2, MPPED1, PLCXD1, CREB5, FBXO7, MCTS1, SNCA, OXCT1, CNN3, KLHL5, CCDC77, TGIF1, CNR1, SLC44A2, UQCC6, PRKAG2, RBFOX2, ZEB2, PDE2A, RCC1, GSTM2, JADE2, NAA60, OXR1, CHN1, RGMA, HNRNPUL1, STARD3, PTPRM, SLC25A53, TMCC1, DNAJB4, TSPO, DMTN, UBE2L6, ASH1L, ABR, CRMP1, CFAP206, DLG2, WDR13, KLF12, MTMR4, CTHRC1, FPGS, RBMS1, P2RY12, UBE2I, TEAD2, COMMD5, MAP2K1, USP4, LRRC32, ARHGAP12, MAST2, SRSF5, UBE2D3, SORBS3, TACC1, MEMO1, EXD2, RUFY1, TCF7L2, EBAG9, FGF1, SYT1, CDH4, CPSF4, BSCL2, MTTP, UCHL3, SLC25A28, APP, WIZ, MOK, CCM2, PIK3R1, LPAR1, SAP130, KIF22, CA11, ARHGEF3, ARMC6, RAB11FIP4, IQSEC2, TBCCD1, CYB5D2, ANGEL2, LMF1, OCIAD1, BAZ2A, NRG1, IDH1, MFSD8, UNG, FOXO3, PIGP, LZTS2, LRRTM1, HNRNPL, NDRG4, TNFRSF19, TOMM70, TAGLN2, AMIGO2, CALD1, MECOM, RNASEH2C, SREBF1, CIT, MAP2K5, COL18A1, EPB41L1, FOXN3, S100A16, PSMA1, POLR3D, LARP7, TTC23, RPH3A, CREBRF, CFAP276, RO60, CREM, MAZ, MPPED2, BZW1, CALM3, OPCML, EPS15, LMO4, ATP6V1H, RTN1, EPC1, MAGED1, MAP1B, SLC25A1, SFXN3, TUB, STN1, ST6GAL2, TPR, ZNF875, HHATL, UBE2V1, PSD3, CCND3, GART, RSKR, DNAJA1, ZNF718, RCOR3, MOSPD3, TMUB2, ZBTB20, SEMA4B, DMPK, SNAP47, HTRA2, FER, PCBP2, TIAM2, NARF, DRC9, QRICH1, TAFA5, LTBP4, MRTFB, BCAT1, NEDD4, ADAP1, MEST, KDM2A, ENTREP2, CTNNA2, SCRN1, PCGF5, PPP2R2C, CACNB3, DLG4, AFF3, COXFA4L2, PIGW, FNDC5, PDXDC1, ZNF573, CASP1, GSN, HP1BP3, TUBB, NCOR2, MTUS1, ORC4, PPP2R3C, APBB3, GNG5, SYNE1, DHRSX, TUBGCP2, TEF, GABRA2, BCL7B, MRO, ITGB3, DUSP16, OTUD5, SPEG, FAM107B, PUF60, PRAF2, CAPN1, DLG3, KCNIP2, ATP8B2, RUNX2, PLEC, COQ7, MYO10, SLC29A1, DLGAP1, SNUPN, SULF2, GRM5, SEPTIN8, GNG4, PLXNB1, TERF2IP, S100A13, SIPA1L1, FNDC3A, ZFAND6, PEX5L, RNH1, GRAMD1B, PDP1, MIS12, ADAR, ZBTB35, SQSTM1, SERPINB7, EIF5, DYSF, RIMS2, PPARGC1A, CANX, SET, NEDD4L, IER2, BUB1B, OSBP2, INHBA, CNTRL, ZNF398, PLGRKT, KPNA1, SH3D19, INO80C, RNF220, MSI2, RNF167, TOX2, IMPDH1, DOK4, ABLIM1, HM13, GEN1, ZNF540, ADK, TNS1, CAST, TNFSF4, STMN1, ZNF790, PNPLA4, MEIS2, JADE1, NIBAN2, LY6H, ZNF529, ZNF112, MTHFD1L, SLC2A11, GMPR2, ZRANB3, UBAP2L, SNCB, ICAM2, TFAP2C, CACNB4, HSPA8, PITPNM1, GPR162, MAP3K7CL, PRKAR1B, APBB2, GAS7, TMED10, DOCK10, DGKG, TMEM9B, YJEFN3, ZNF268, SMYD3, MRPS33, CAV1, ST6GALNAC5, PTK2B, SPIN1, TNPO2, MYO5A, CDK2AP2, STARD7, DSE, METTL15, DPF1, SMARCAD1, SEPTIN4, LOXL1, RGS3, ZNF17, ASIC2, FKBP15, HMGB1, LRRC3B, ZNF630, NDUFV3, PPP1R3E, VPS51, NIPSNAP3A, TAB1, FAM216A, PQBP1, RUNX1T1, TRIM36, OLFM3, KCTD1, STK25, CELF6, JCAD, NFASC, ARPC4, MAP7, RNF44, GAB2, KAZN, UBE2E3, LIG4, SEMA6D, PALM2AKAP2, RAPGEF6, SLC6A9, ZNF595, LRRC4C, PABIR3, CHST15, PPT2, ZNF581, TBC1D24, CHTF8, GARNL3, PTTG1, THRA, DRC11, CCDC81, SLC25A10, SULF1, UNKL, EVL, SIRPA, PER1, MRPS30, PAIP1, NFIA, TAP2, CA13, AAK1, AFAP1L2, CBX3, PHTF1, AK4, ADGRG1, SIM1, BAZ2B, IFT122, MIA3, KATNAL1, TSPAN5, CHD3, DNAJC6, CACNB2, FAM228B, PLPPR1, ULK3, MEF2C, RNASE1, NHSL3, TAOK3, KRT8, SACS, MKLN1, SH3BGRL, BRD4, PLD6, ATP6V0C, NRXN3, KIAA1217, SH3BP2, ZNF280D, BTBD3, TJAP1, GABBR1, CNOT12, YWHAZ, HBS1L, NDUFS1, LYPD1, CCAR2, PALLD, ZNF410, PCGF1, VXN, PSD, PCNA, CBX1, ADD1, FAM131A, ZMYND8, HACE1, CDH18, SPOCK3, SAMD10, FAM222B, TMCC3, PTPRD, PDE4D, GAS2, TXLNA, HNRNPH3, SLC12A5, CBFA2T2, SERPINA1, DUT, FAM174C, PAK1, SHPRH, PPIG, SEC14L2, COL4A5, UHRF1, DHRS13, RNF41, ACVR2A, HIVEP3, MYLK, RABGAP1L, TULP3, TPD52, USP39, CELF2, APBB1, DLG1, ATF7IP, SMC2, SGK1, ZNF436, DCAF8, LMO3, IL11RA, NQO2, STX6, SVBP, CTNNA1, RGL1, NLGN4Y, FGD4, L3MBTL1, PTPN12, OSBPL1A, LIMCH1, MADD, CHN2, MCTP1, MACIR, CARD10, PSIP1, LAMA4, PRICKLE1, ESRRG, HSD17B4, OSBPL8, DHRS3, NUMA1, SPOCK2, KLC1, SRF, CDK16, KBTBD4, YJU2B, RUFY3, DLC1, GABRB3, RARG, ICA1L, RCAN1, RIN2, SHMT2, RAB23, ABLIM2, TSC22D3, SLC8A1, WIPF2, SLC3A2, ERBB2, TMEM178A, NRXN2, CLCF1, SPG21, MITF, DIAPH3, SLC39A9, DST, PBX3, HDAC2, TM9SF1, ACTB, RAB34, DBNDD2, SLITRK2, LLPH, MGAT4C, TLE5, ZNF8, PXYLP1, TBC1D14, DLK2, ATN1, DPP6, NAGPA, BROX, F11R, VRK2, PTPRB, RNF111, ZC3H4, MAP4K4, MAPK8IP1, ADD3, FBXO46, MID1, ING2, FHL1, MOV10, MBNL1, MYADM, FAIM, DDR1, TPM3, HDLBP, ZZZ3, TPI1, SLC4A8, CDK6, E2F3, MICAL3, CNTN1, SEC16A, PLAA, WRN, SESN1, TFPT, SCP2, SPART, TFCP2, PRKACA, DTNA, CHD9, SMAD2, MBNL2, SPATA13, MAPK12, ZMIZ1, PLOD2, CACNA2D3, A1BG, PRORP, PI4K2B, LMO7, SNAPC2, GABRA1, ST6GAL1, LIPA, EML2, HLF, GPR85, PRXL2A, ZNF768, OPA3, UBE2C, GPRASP3, TBXAS1, ANO3, CAB39L, ZFP41, BMPR1B, XPNPEP3, PRPSAP2, CDKL3, SLC5A6, ENDOV, NECAB1, R3HDM1, MUTYH, ACTA2, TNRC6B, SH3KBP1, KALRN, CCDC90B, KAT5, PPP1R7, SLC17A7, DCTN4, NEK6, SYTL2, AKNAD1, HNRNPF, SMAD1, EPB41L3, RPS27L, ACBD4, SLC2A4RG, FAT1, CSRNP3, ATP5PF
